Source: Rummagene, which extracts columns of genes from supplementary tables. Genes are given as human symbols even where the study used another organism, and not in the table's order.

Genes (157): JAK3 PKHD1 BTNL3 JAK1 NSD1 NTRK1 SETD2 HDAC1 ERG IDH2 FANCL MPL GNAS RPL22 KMT2B AR ARID1B ERBB3 TRPC5 PIK3R2 RECQL4 ATRX PKD1 TAP2 OCA2 FGFR3 TBP EGFR GRIN2A GAB2 MYCN GATA4 DENND1A WRN CHEK2 PAK3 NOTCH3 MED12 GNA11 EPAS1 HGF FLT4 ABL2 LRP1B HLA-DRB1 CSF1R IL7R KEAP1 RET FAT1 NOTCH1 NKX2-1 PKD1L2 PBRM1 PARP2 TNFAIP3 FMN2 BTK STAT1 KDM6A CDKN2C PTPN13 C1QA ALK CBLB RUNX1T1 PTCH1 ARID2 SETBP1 OR4C6 GRM3 DDR2 MAP2K4 ESR1 TP53 POT1 ABCB1 TSC2 SRC ATXN2 NBN KDR RPTOR MAP2K1 BRD3 ETV4 PREX2 MTOR VEZF1 GRM8 EMSY ROS1 NPM1 ATM RAF1 ERBB2 NOTCH2 STK11 PIK3R1 TERT MCL1 SYNJ2 RARA BRAF PTK2 TSC1 THBS2 MAP2K2 CDKN2A IRF2 NCOR2 MAPK3 POM121L12 YAP1 EZH2 PMS2 KMT2A DICER1 BRD4 EXT2 THADA EPHA2 MSH6 RICTOR PRSS1 CASP8 EPHA3 XRCC1 PIK3CA BAP1 AXL PLCB4 APC CDK12 BUB1B BRCA1 ZNF703 PRKAR1A CTNNB1 ZNF217 KRAS MYC CDK4 STAG2 TTF1 RB1 PRKCI KRTAP5-5 GATA6 SMARCB1 PTEN SMAD4 MDM2 ARID1A TMEM247 MET FGFR4
Column: 41467_2020_19855_MOESM6_ESM.xlsx-Sheet1-Supplementary_Data_4_Phylogenetic_results_of_somatic_variants_using_Treeomics_inference
Caption: paired pre-invasive and adjacent invasive MPN components using phylogenetic methods (Fig. 2a; Supplementary Fig. **4**)  Supplementary Data 4

Genes (33): TP53 HDAC1 ZNF217 IL7R MAPK3 GNA11 RB1 RICTOR ABCB1 AXL BRCA2 NOTCH3 KRAS RARA TERT FGFR3 BRD4 NOTCH1 ERBB3 NKX2-1 PTK2 CDK4 EPHA2 MAP2K2 MDM2 C1QA MCL1 STK11 GNAS BRD3 TSC2 PIK3R2 MYC
Column: 41467_2020_19855_MOESM7_ESM.xlsx-Sheet1-Supplementary_Data_5_Copy_number_related_critical_events_identified_in_tissue_samples
Caption: were the top frequently altered driver genes of the invasive branching mutations (Supplementary Fig. **6**)  Supplementary Data 6

Genes (219): BAP1 NOTCH2 NOTCH4 MDM2 FMN2 CREBBP TTF1 BTK FAT1 XRCC1 RAF1 EPHA3 BUB1B HRAS BRAF FANCL EPHA5 TRIM58 TAP2 OR2T4 CDH1 IGF1R ETV4 SRC TSC1 PIK3R1 STAT1 PBRM1 GAB2 IRS2 KMT2B STAG2 ZSWIM8 MPL RET KMT2C ATRX RPTOR CSF1R RB1 NCOR2 PLCB4 TMEM247 FGFR1 CASP8 NF1 DICER1 TSC2 POLH LRP1B RNF43 GRIN2A RECQL4 ERBB2 KIFC1 SYK BARD1 IDH2 ZNF703 ARAF OR4C6 YAP1 ERCC5 CPA1 CHD4 CDK8 PMS2 JAK3 NKX2-1 EPAS1 VEZF1 PRKAR1A SYNJ2 GNAS MTOR PKD1L2 PKD1 MITF JARID2 RUNX1T1 PARP2 OCA2 GIGYF1 BTNL3 TP53 IRF2 SMAD4 IGF2 GATA3 BRD4 MYCN PRKCI TBX3 ERG TUBGCP4 APC THBS2 PRSS1 CDKN2A ERBB4 GATA4 PKHD1 RPL22 TOP1 CHEK2 POM121L12 ABCB1 THSD7A MAP2 CDK12 LZTR1 KDR MAPK3 HSPD1 ABL1 FGFR4 PAK3 ARID1B ATM CNOT3 MED12 SPRY4 BRCA1 CBLB ABL2 KMT2A DDR2 MUTYH SMARCA4 OBP2B CDKN2C FBXW7 TP63 GNA11 PIK3R2 AR BCL2 NF2 TBP WRN NTRK1 EGFR SPOP KDM6A EXT2 GRM8 PTCH1 POT1 FGFR3 BRINP3 OSBPL10 NBPF10 PTPRD KEAP1 MAP2K2 PIK3CA KRTAP5-5 NOTCH1 EZH2 TRPC5 NOTCH3 ALK BRD3 CBL ESR1 TOP2A MAP3K1 KIT NRAS MET ERCC1 MAP2K4 CDK13 FLT4 TSHR SETD2 SETBP1 CACNA1A DENND1A PREX2 NBN THADA EIF3E CDK4 AURKB ATXN2 STK11 DAXX FANCA GATA6 EMSY EPHA2 FRMD4A ROS1 PTEN HDAC4 ERBB3 GRM3 KRAS HLA-DRB1 ARID1A TNFAIP3 BCR MSH6 PTK2 ZNF217 SMARCB1 HDAC9 MAP2K1 RARA NSD1 JAK1 PTPN13 ARID2 AURKA NPM1 SPATA13 CTNNB1 HGF
Column: 41467_2020_19855_MOESM5_ESM.xlsx-Sheet1-Supplementary_Data_3_All_somatic_mutations_identified_in_this_cohort_study_by_gene-panel_sequencing
Caption: A total of 5**3**  Supplementary Data 3

Paper: PMC7695730
